Paper: PMC6857320
Source: Rummagene, which extracts columns of genes from supplementary tables. Genes are given as human symbols even where the study used another organism, and not in the table's order.

Column: 12950_2019_Article_227.nxml--Gene
Caption: RNA was extracted from MCs treated with cytokines for **2**  List of primers used for qRT-PCRYWHAZACTBTUBBCOL1A1COL1A2COL3A1COL4A1LAMB1LAMB2MMP2MMP9TIMP1
Genes (12): MMP9, LAMB2, COL3A1, LAMB1, MMP2, COL1A1, COL1A2, ACTB, TIMP1, YWHAZ, TUBB, COL4A1
